Gene lists read by software from the paper's tables and supplementary files (Rummagene). Names were converted to human gene symbols, whatever the organism studied; row order is not kept.

Genes (75): MYO1E, BAG2, SIPA1L1, SVIL, ANXA5, MRPS31, RPS6KA4, TP63, CAMKK1, PPP6C, HSDL2, ANXA11, CPSF4, SH2D4A, ALOX15B, MRPS16, EIF4E2, ANXA4, MICAL3, RALGAPB, MRPS9, NOC4L, LUC7L3, DYNLRB1, EIF4ENIF1, TMOD3, TRIM4, MRPS34, MRPS35, DAP3, PHKA2, EXOC4, MYBBP1A, NAP1L1, MRPS17, LGALS3BP, ACSL1, GTF2I, NUP133, ZNHIT2, RPS15, ARNT, TIMM44, MRPS23, VPS13C, GSK3B, NCOA3, HERC4, ATXN2, PHKG2, MRPS27, DIMT1, TARBP1, KIAA1671, HADHB, RPA3, TRADD, MRPS22, FYCO1, ABCF2, TUFM, CCDC85C, DDX60, LRCH3, ARHGAP21, MTMR1, RNMT, RSU1, PARP14, ALDH4A1, EPPK1, MRPS5, CDK18, PQBP1, TUBGCP2
Column: mra.01071-24.nxml-TABLE_1-Gene_name

Genes (71): KRT4, STRIP1, SACK1D, PPP2CA, C1orf35, SNW1, CAMK1, ATP6V1H, LRRC41, COPB1, BAG2, PKP2, SF3B4, PSMD2, P4HA2, TNK1, PAWR, MRPS6, MYLK, MED15, ASPRV1, HARS2, PSMC4, EIF2B5, ACADM, LUC7L3, IDE, MAP3K5, PIP, RCN2, VPS51, LTN1, COPE, OSBPL9, RPS6KA1, DDX20, UQCC2, FRYL, SPRR2G, IDH3B, DNAAF5, SERPINB5, KRT23, HOOK2, PPP3R1, FARSA, PIK3C2A, CST4, MMAA, RPAP2, MTIF2, ERCC5, SDE2, MTHFD1L, MACF1, WDR12, JMY, ACSL1, RPRD1B, TRIO, SH3GL1, RRP1, HSPA8, ELOA, KIF21A, DCAF6, NIPSNAP2, NIPSNAP1, EPPK1, CTSB, TP63
Column: mra.01071-24.nxml-TABLE_1-Gene_name_1

Paper: PMC11984131
